Paper: PMC7737704 (part 2 of 2)
Source: Rummagene, which extracts columns of genes from supplementary tables. Genes are given as human symbols even where the study used another organism, and not in the table's order.

Column: JCB_202002129_TableS2.xlsx-E_Proteome_comparisons-This_study
Genes (335): EPRS1 LDHA TAF15 CDC5L IGF2BP1 DNAJB1 RNPS1 NEFH IDH2 ATXN2L SRRM2 KPRP NOP58 SRSF7 ACIN1 PSMC2 SEC24C LARS1 HNRNPDL ARID1A MCM6 NUP153 MYH9 DDX21 FLNA SMARCA5 FASN RACK1 SAFB NUP155 GOLGB1 PCCA PKM LDHB KPNB1 SERBP1 NUP98 PSMD3 CHD4 DES TP53BP1 SEC23B YWHAZ RFC3 HNRNPA1L2 DHX9 ACE PRPS1L1 CSE1L ZNF318 SEC16A LMNB2 EIF4G1 NUP205 NPM1 CANX EEF2 ERLIN2 ALDH18A1 THRAP3 ATP2A2 RBMX XRN2 TCP1 HNRNPH2 PABPC4 PCCB CENPF CDSN HNRNPK RIF1 MYH11 DNAJA2 HNRNPC PDCD6IP LBR MDN1 RBM14 NONO EIF4A2 CAND1 FLNB EEF1G EIF4A3 APRT CCT6A RBMXL1 CCT2 CCAR1 MYH10 HRNR PRRC2C ALDOA LMNA HNRNPR GTF2I SSRP1 DDX39B HSPA5 POGZ EFTUD2 TOP2A HNRNPA0 PRDX2 DDX3Y SPTLC1 RRBP1 CKB HNRNPU PDS5A ESYT1 NUP214 CAD PML GTF3C1 PABPC1L CNN3 AHCTF1 NUMA1 PRKDC BOLA2 TLE3 MATR3 PCBP2 SF3A1 HUWE1 SAFB2 SYNCRIP TOP1 RFC1 DBN1 ACSL3 UBB POTEJ ATP5F1A DNAJA1 TOP2B ACACA GATAD2B RPA1 ZC3HAV1 TRIM28 GAPDH MCM4 HMOX2 NUCLEOLIN H4C1 CAPRIN1 CCT8 DYNC1H1 MTA1 TRIP13 UBA52 SNRNP200 SMC4 USP14 SMARCC1 RANGAP1 PFN1 ZNF326 HSP90B1 CCT3 ANKHD1 AHNAK TFG PSME3 POTEE GC ILF2 SLC25A11 IQGAP1 TUFM SMARCC2 SUPT5H SPEN YBX1 HNRNPM PHB2 EMD DDX3X CACYBP PLIN3 DSC1 IARS1 PSMD2 LAS1L HNRNPAB TMX1 RBM25 GATAD2A LEMD3 SLC25A1 SFXN1 SMC1A PCBP1 EIF4A1 IRS4 ENO1 HCFC1 PARP1 TRA2B FLNC MTHFD1 TOX4 PRPF19 GPHN RAB5C BPTF PRDX1 DDX17 ADAR UBC TARDBP KPNA2 HNRNPH1 ACACB IGF2BP2 SMN1 HNRNPUL1 CBX3 ANXA11 PGAM5 HNRNPF DDX42 NUP93 SMC3 ANXA2 NOP56 TPR HNRNPA3 RAB1B RAN SUGP2 SMC2 IGF2BP3 HSPD1 EIF3C NASP GGPS1 HNRNPD CKAP5 MCM2 VIM MDC1 PHB1 EIF3L EIF3CL KHSRP SON RNH1 RUVBL2 PRPS1 HSPA9 RBM10 CCT7 CCAR2 ELAVL1 MCM7 EEF1A2 SRSF1 PRPF8 MTA2 PDIA6 DDX39A PABPC1 DIDO1 RAB1A ACTBL2 WDHD1 CPSF6 ABCE1 TOR1AIP1 SUPT6H RPS27A RNF20 SLFN11 CTTN HNRNPA1 MKI67 PAICS PFAS XPO1 EEF1A1 RAD50 UBA1 TKT ATP5F1B KIF11 NSUN2 PCBP3 SLC25A5 RARS1 DAZAP1 SND1 HNRNPH3 HNRNPL STRAP POTEI XRCC6 ACTN4 CCT4 MCCC1 RAB7A ACSL4 MAP4 SF3B1 LMNB1 SRRT FUBP1 DSP PABPC3 FUS SRPRA PC MYH14 RANBP2 AMOT ZC3H4 PHGDH ILF3 CLTC VCP SMARCA4 YWHAQ ALDOC HNRNPA2B1 ACLY TMPO DDX5 TAGLN2 PPM1G VDAC2 TCOF1 MCCC2 POTEF

Column: JCB_202002129_TableS2.xlsx-E_Proteome_comparisons-Gene
Genes (1858): RPS25 TOP2A WBP11 HPRT1 NOLC1 DDX46 ZFR ICAM3 ATP1A1 PTPN23 DNTTIP2 TKT CHTOP RPS16 EWSR1 CSK NVL STX3 SLC13A3 PTBP3 MAPRE2 SLC25A4 GIN1 NAV3 GAPDH DHRS4L2 TIAM1 CLPTM1 ZNF487 RARS1 POGZ CRNKL1 TUBA1B SETX NOP53 VAMP1 ATP2C1 RPL10 RCC1 IQGAP1 SDHA RECQL BZW1 ZNF185 TIGD3 KIF3C ANXA3 SIPA1L3 PSME3IP1 SCAMP1 HELZ2 YWHAZ ACIN1 SLC35A4 GHITM SIX2 CRY1 MACROH2A1 KPNB1 URB1 DNAJB2 ARHGEF16 P4HB RHOXF1 WDR70 CSN2 TNKS PPIG LIMA1 RAB1A MYH9 GPR108 SEC23B NUP37 UBE2Q1 METRN POU5F2 LDHA NAP1L4 NOL9 GTF3C1 GSDMA RPL4 SEC24C COL12A1 CYP2B6 NUP62 SACM1L RBM8A CST6 INTS11 RAB1B SRRT HNRNPUL2 H2AZ1 KRT18 DDX43 GGCX PAXBP1 PRELID3A TMEM97 PSMD11 SLC3A2 NCOA5 EBP YWHAG RAB29 MAD2L1 C9orf78 RSL24D1 MIP KIAA1549 FOXP1 CTNND1 SPAG5 RPL14 PSMA1 ACLY SPANXD PABPC1 RPL36 TMX1 ZNF25 CKB TUBB2A RSRC2 CDK18 IGF2BP2 GATAD2A CLK2 STX8 PSMD7 GNAI2 UTP18 NOC4L CTPS1 ZNF626 ERG28 FANCE TSPAN7 CLPTM1L FLNC RPA2 KDM3A PATJ PGK1 PITPNB ECPAS LRPPRC MATR3 PRPF38A DHX9 POM121C RBM15 GCH1 DNAJC7 UBR5 NFKBIB CHD8 MCCC1 SMOX FIP1L1 C20orf141 TCEA2 MTA2 TSNARE1 MED15 SYNE1 ZNF324 MCM3 AIG1 ADAM22 SHC4 WDR12 ATP6V0C RBM27 CDH7 MAL NINJ2 PIAS2 WDR82 FOXP4 MINDY3 PARPBP GJB5 C3orf38 TMEM203 APRT EIF3I CHORDC1 PDIA3 ZNF326 RBM39 NDC1 ZMPSTE24 SCYL2 WDR33 SLC2A13 TMEM234 CYB5B TCEANC CWC22 LPAR3 POM121 H1-6 SF3A3 BUD13 ARCN1 USP7 PSMD1 XRN2 RANGAP1 PPM1G ZNF638 EDDM3B SUGP1 KRT14 PHLDB2 SLC35B2 ADAR DNAJB1 TXNL1 DES STAT3 RNF20 SIPA1L1 SPCS2 KCNK10 DDX5 OTULINL ARPIN REEP6 PCMT1 RPL8 CLTA RAP1B OGT MCM4 MIER1 PCBP2 IGFBP5 ANP32B PRPF3 BLTP3A ABCF1 MACF1 NOL10 BRIX1 CBLL1 IKZF5 CXCL16 CENPP SART1 PITPNA SLC5A3 RPN1 NTRK3 SLC1A3 WDHD1 KCNK1 HSPA4 OLA1 SLFN11 ABLIM1 ZNF280D USO1 RFX6 DIDO1 MALL TSLIG3B CAVIN1 NCOR2 GMPS HDLBP NRM WWOX KRT16 FBL CWF19L2 RPS6 KCP LHFPL5 DDOST POLDIP2 ZNF749 SLC30A2 EIF5B TMX4 ATP2A2 HNRNPA1L2 MTDH SURF4 GPKOW SAFB RBPMS2 TENT2 CRMP1 MYBBP1A TMED10 PRKDC DDX27 RAB33B CCDC71 PSMB2 CCDC120 RAB43 WDR43 NEU1 STARD3 POMZP3 ZC3H18 PRDX2 PRPS1L1 MCM2 VASP HSPA5 INTS13 H2AC21 VDAC2 TAGLN2 RBBP8 ARFGAP1 RPF1 RPS27A PABPC1L RTN1 GTF2I ANXA1 TMED2 ACP2 CENPA DNAJB6 DNAJC30 TMEM267 PDCD5 FMNL2 C19orf47 DNMT1 DNAH3 GALNT2 ZC3H12C SCARB2 BCLAF1 ANXA6 TRAM1L1 PRNP RPRM RB1CC1 CD72 THOC6 GPR25 CDKN2AIP LEMD3 SPTLC1 CYFIP1 COL11A1 AQP1 KIAA1586 FUS NCOA2 RPL23 PCYT1A KEAP1 IK H1-5 NUP98 TCP1 TINF2 BZW2 RPS3A CDK11B U2AF2 PPHLN1 ARGLU1 FAM161A KIF11 RAB10 SECISBP2 VAMP3 H4C1 ERLIN2 H2BC12 USP15 SLC30A7 FEN1 PWP2 DHRS7B MEOX1 MED14 ACTB PCBP3 ARL2 GPATCH1 ESD RAB14 TMEM14C SNRNP70 SUGP2 ALG10 PCNA XRCC5 EPRS1 PGAM5 RABAC1 SKOR1 RGPD5 CLDN10 C11orf24 LIMS2 PHF20 PPP2R1A LPGAT1 BNIP3 TDRD9 OSTF1 SHKBP1 LARS1 MASTL ADSS2 HCK CACNA1D POLR2A KRI1 C5orf22 TMEM60 CCDC34 TMEM165 SLC38A7 FAM9B UBR4 CCDC50 AHCY KCNC1 TOMM70 PRDX1 GET3 SERP2 S100A7 ADGRE2 DDX39A RPL13 NRXN2 ILF3 CAPRIN1 NUP42 DDX6 KPNA2 ZNF138 AKAP9 HMOX1 SLC61A1 SETD5 LEPROTL1 JUP RAB18 YTHDF3 FZR1 ARHGAP10 NONO DHX15 TRA2B HNRNPL CCT7 SPANXC SEC61A1 POR UPF1 HMGB1 TMEM14B RBM4 TNFRSF10C RBM5 HNRNPA2B1 ARF1 RGPD6 ANKFY1 DHX36 MEIS3 SEH1L LARP7 ZC3HAV1 ETF1 DCTN2 PFAS HSPA1A EZR RPL34 GCFC2 RPL3 PLEKHA6 AP2A2 UBAP2 TNMD AQP3 PA2G4 ACTN2 ALYREF EIF3L RANBP17 VTI1B H2AZ2 G3BP2 IDH2 TUBB3 H1-2 TUBA1C TMEM222 EMC1 WDR3 ARL6IP6 SFT2D2 NAB2 PCCA TENM3 RGPD3 EIF3H ALDOA ZBTB41 XRCC6 RETREG3 TDO2 RCC2 SUN1 TMEM243 DARS1 LMBR1 KPNA4 LEMD2 PHGDH GAS2L2 SET HNRNPH2 CRABP1 IFIT2 EIF4A3 RBM26 NXF1 TFG C3orf52 JAGN1 EIF3D MXRA7 MBNL1 ESYT1 SF3B1 PDZD11 LARP4B SRSF1 CTDSPL2 PSME3 PNN C2orf68 VMA12 POTEE SMC3 TNPO1 DERL2 PARD6B IGF2BP1 TOP1 FKBP5 VPS35 NUP50 GNL3 ZNF318 FXR1 TMEM54 NUP93 TMEM209 CCDC125 ZNF462 DDX3X SFN PPID FBLL1 SMARCA5 SAR1A CCND1 PRSS1 VAPB PLP2 ARPC5L NUP188 STAG3 SLC39A14 ERBIN TBL1X PSMB5 NALCN ZDHHC15 COX14 HNRNPF ROCK2 RAN SH2D3C CAPZA1 BST2 ZMYM6 RBMXL1 RPA1 SRPRA AARSD1 TJP2 COL1A2 ILF2 ANKRD17 TSGA10 RIGI HNRNPR HNRNPA3 XPOT RRAS2 TMEM86A PSMC2 PCBP1 TM7SF2 INF2 SCML2 MYH11 PGD PMP22 EIF3G NPM1 ARMH4 SPN SERPINB3 ZC3HC1 MCCC2 IFITM2 GEMIN4 CLN6 PC SNRNP200 PLIN3 NUDT9 DMD CCNL2 NCBP3 TOP2B DERL1 SON MTAP AQR CKAP5 PRKACB SMC1A RACK1 PLRG1 TRIB3 CLEC1A ELOA DDX47 SLN SEC16A SSPN NOL11 ELAVL1 SIPA1 POFUT4 KTN1 PSMD3 WFDC2 HNRNPH3 RPL35 GPS2 ARLN ARHGDIA SGMS2 MYH7 IFFO1 MAST2 CD52 DUS3L RBM47 EIF4A2 TLN1 NUDT21 GPS1 CDK4 RRAS SLC35A1 GOLT1B ZBTB1 TBC1D19 GDA SRSF10 NUP85 UBC PDLIM3 SCAMP3 RNH1 XPO1 NUCLEOLIN HNRNPD SPOUT1 HNRNPK GTF2A1 ASGR1 RGPD1 NAT8 TPX2 FLG2 KRT32 SLC1A1 PSMD5 SMIM11 GEMIN5 MARVELD1 EFTUD2 UTP6 SHOX2 EIF5A2 PHF11 MLX FTSJ3 GNAS GANAB RAB4A TEPSIN SVIL HRNR PEX14 BPTF CDC14B SENP1 RPL27A NKRF ADPRH VKORC1 SBSN RRP1 STARD13 WDR36 BRICD5 RPRD1B U2AF1 NOP14 CCT4 AMPD3 TMEM128 SLC7A5 NAT10 KRT20 RAB5B ENTPD3 VIM EIF3E DCTN1 RASSF1 MIS18BP1 FCER1A PRPS2 DNAJA2 TMEM221 USP2 MRE11 MFAP1 VRK2 COPS4 OIP5 SERPINE1 MIB1 ERO1A THRAP3 ACTA2 SUCO ADAM33 CPD SLC25A1 SERP1 CENPL UTP15 KRT13 LYZ ZNF224 BCAP31 IARS1 PRPF8 RBM14 AASDH TAF15 SRSF4 C2CD2L CYB561D2 GOLGA2 APBB2 CD81 KMT2E ZNF292 FOLR1 EIF2A UTP14A DHX33 SLC2A5 CLCN7 TGM1 CHCHD3 STT3B PDAP1 NUP214 DHX8 HEATR6 PPAN OSBPL8 EIF4A1 LUC7L3 C6orf141 UQCRC2 PAF1 UAP1L1 SH3RF2 AIMP1 PKM BOLA2 PSMD8 MTA1 WDR46 ACACA RUSF1 SLTM MSTO1 PRPF38B CAPN8 PCF11 LMNB1 RPS11 FABP5 RHAG LRP1 DSP SEC22B ARMCX6 HJURP ZMYM4 COPG1 RALBP1 CBX5 SLC30A3 RAB6B SOX2 PPP1R10 LCP2 RPTOR COL3A1 ZNF69 TSPAN2 ZNF439 FAIM RPRD2 CLEC4A WDR74 ZNF507 ADGRG5 UBA1 NES H1-4 DUSP2 ARF6 PSIP1 RBM28 TIA1 PCOLCE ACSL3 PSMD2 RPS23 COLGALT1 TRIM56 LAMB1 DEFB127 UBE2M TUBB EEF1A2 SAMM50 STUB1 EEF2 PRRX2 AP1B1 TNRC18 EIF2S1 TMEM175 THOC1 M6PR CCT8 TMEM230 NKG7 CDC40 TMEM11 ABCA9 MTHFD1 TMEM51 RHOA ILK TP53 GJB2 RPL18A MCM5 CALR TAGLN ACTN1 RIN1 YBX1 COL1A1 FXR2 FLNB TMEM106B MAK16 SEC11C ZC3H11A PIAS1 CLCA4 HUWE1 CENPQ PKD2 FNBP1L HOXA7 SPC25 LRRC8D GOSR2 TOR1AIP1 NOP10 TRIM28 AHCTF1 LRR1 PDCD6IP RALY ZRANB2 ANXA2 SLC30A8 ZC3H4 UTP11 GNL2 BAZ1B SFTPC RDX SMPD4 MX1 SLA VAMP4 NUP35 PRPS1 NACC1 IMMT SRBD1 USP36 DBN1 C5 TAP1 FAM47B FKBP11 CCAR1 TBL3 MCAT ZDHHC24 TMEM229B SLC7A1 UTP3 ZCCHC10 TMEM120B PLEC CDSN SLC29A1 CEBPZ UGDH HEY1 RAB38 CDS2 DDX42 TAF3 ORC2 GC PRPF40A ECEL1 FAM3C TPR SNRNP48 RCL1 VAMP5 CD2BP2 SMC2 RNF213 CDK2 ZNF354C VMP1 ADGRG7 GPRC5A UBQLNL BNIP3L SRSF11 PPP1CB SFXN1 NPAT SLC25A11 ITGAM SYNCRIP CEP112 FLG BCL2L2 SAFB2 TLE3 LRRFIP1 DDX41 TMPO HNRNPU SRPRB GCN1 ZNF397 RAB5C ARL6IP1 CLK3 RNF113A UNC45A FAXDC2 COL8A2 SAMD15 ETS1 SF3A1 RAB21 PSMC5 STRBP HNRNPA1 PNKP UBB PRRC2C GNAI3 IMP4 CHCHD6 PHF3 CCT5 NUP58 TWF1 ZCCHC14 RANBP9 EIF5 NFKB2 TMEM42 HNRNPDL TMEM43 USP20 RIOX1 HP1BP3 NPLOC4 STX6 FKBP15 LAD1 HNRNPA0 IPO9 NACA RPF2 CYB5D2 TNF TUBB4B CNN3 SUPT5H NUP88 YEATS4 NELFE DOCK11 ASS1 TMEM120A EHD4 ANXA5 LUC7L2 SF3B2 KPNA6 SPG21 RTRAF PAQR5 ARPC1B NUP43 KRTAP25-1 SLC4A1AP FAM181B EIF3CL TPM2 MCPH1 ATP5F1B TRIM39 SMARCA2 NEFH NOPCHAP1 CDKN2A STX4 SEC31A PCCB PTGES3L-AARSD1 CCT6A HSD17B12 FAM169A DNAH8 CERS2 HSP90AB1 GRB10 SYPL1 MISP CSNK2A1 RUVBL2 SIPA1L2 SCCPDH THOC5 NUP133 NUP210 PDE4D PPIL1 TACC2 CRAT MRTO4 RDH11 MPHOSPH10 PNLIPRP1 GOLIM4 HNRNPUL1 PLEK NAPG ATP6V0D1 RAB23 SOAT1 HMGB2 TMEM47 SEPTIN9 RBM45 CCAR2 EPPK1 KHDRBS1 LMO7 CAP1 BANF1 ANKHD1 RPL7L1 CTNNA1 CADM4 BYSL AHNAK UTP4 YTHDC1 ZNF383 CACYBP CYBRD1 GEMIN7 CD2AP KRT10 SRSF5 LMNA GTF3C3 SPTAN1 DDX1 PLCD4 SRSF6 SMCHD1 DHX37 KLHDC2 RFC3 COPA UPK1B DCTN5 SDHC NUP155 FXYD3 HSPA9 TENT4A GRM2 RFC1 EMC2 PTPN9 ZYX GATAD2B NIPAL3 AMY1A NUP54 KDM4B RRBP1 DDX17 ARHGAP1 LCORL STAC2 INTS1 CDC37 CBX3 ACTBL2 MMD2 MAD1L1 FASN CDIPT HACD1 NUP153 MYEF2 NCOR1 BHLHE40 PRPF6 CREB3 MRPS23 G3BP1 HSP90B1 PAWR ABHD8 SHISA4 H2BC1 ZNF484 PREP CHD1 ACSL4 HM13 RANBP2 ABHD18 RNF141 FBXL14 VPS13C SDCBP BTNL9 ZNF665 NIFK MAD2L1BP RBBP7 RRP15 DDX50 TMEM205 STX12 GDI2 POTEJ CISD2 BRIP1 RBMX PGRMC2 YIPF6 CDC42BPB COPS7A VAMP2 NLRP10 YWHAQ INSIG2 EPGN TRAF4 NSUN3 RIF1 SREK1 H4C7 ALDOC ACE PEG10 SEPTIN7 DHRS4 FERMT2 FAF2 TRIM25 GRK5 SNAPC4 RPL6 AGTRAP RRP8 SEMG1 TCOF1 FRG1 MCM6 KIF24 CCDC47 SLC25A22 CYBC1 RPL32 SUN2 GTF2F2 AHNAK2 IRS4 SMIM13 SAR1B RADIL SNRPF ARID1A CFHR5 TKFC CCNG1 CDK16 TXLNA CORO1C SLC41A2 CDKAL1 RALB ITM2B STX5 TMEM223 TMEM208 SPCS3 ANXA11 SCN3B HEATR5B SLC2A1 TDRD3 DDX51 TTLL2 NSUN2 NOMO1 H2BC17 SRSF2 RNF6 PLPP7 GSTO1 HBD CPSF6 EIF1AX DNAJA1 RAD50 BMS1 DDX10 TPM1 SEC11A CDS1 IZUMO2 UBAP2L SMARCC2 TRIM26 RXRB POU2F2 OBSCN CRKL TFIP11 ANXA7 LMAN1 TRA2A NUMA1 SMARCC1 TIPRL FOXK1 PML HEATR1 CDC42EP1 RPL18 PDIA6 ZSWIM8 TNPO2 KPNA3 TMEM109 ORMDL3 SPRR3 H1-3 NCLN SLC22A24 GTPBP4 SCAI PERM1 AAAS ATXN2L TENT4B AP2A1 LDHB ANLN CSE1L MYORG ZNF106 NUP160 SRSF3 ANXA4 NOL7 ARHGEF17 SUPT16H DDX39B ASPH PAPOLA CARMIL1 SCARA5 BCL2 NUDCD2 SMARCA4 RGS18 MYADM PLPP4 PRP4K PNP RAB7A NOC3L RPL35A OSCAR RBBP4 ALG3 PDS5A RESF1 FYTTD1 RAP2A GLE1 ZBED1 RAE1 SRSF9 CAND1 ALDH3A2 CDC42BPA AATF SF1 KRT15 CENPC EOGT AIMP2 ZBTB33 UNC50 CNIH3 TUFM PABPC4 KPNA1 SYNPO2L NGDN TNFAIP2 AEN SMC4 RBM10 CES3 LRRFIP2 ZMIZ2 LAMA1 SNW1 LRP10 BTN2A2 RGPD2 HDAC3 METTL16 NOP56 SRRM1 CHST1 DBNDD2 TYSND1 IMP3 HACD3 UTP20 THBD PSME1 SNORC SMN1 KIF12 TRPM2 KIF2C NUFIP2 KIAA1614 CCNB1 CANX MDN1 PFKM ERCC5 MAML2 FCER1G TTC38 REPIN1 TRIM59 ZC2HC1C SRSF7 PCSK7 MKI67 ARG1 DNAJA3 GPR37 DKC1 MOSPD3 EMD PLOD3 EIF6 SLC25A3 CMTM7 RUNX1 RAC1 APOA2 RRS1 MRPS14 RGPD4 TM4SF20 UBTF GPHN NSA2 AQP10 KIF4A SFPQ TUBB2B SND1 ZNF124 MCM7 PFN1 INPP4A LUC7L LASP1 WRNIP1 CCT3 RPL10A CLP1 DOCK7 TCHH LUZP1 TM9SF3 SMCO4 STX7 CAPZB PDLIM1 SLC39A7 CLDND2 NOC2L COPB1 ROR2 QRICH2 RERE TCEA1 AP3D1 IPO7 MYH10 TMEM63A HFE EIF3C FCF1 CBX1 MTHFD2 CREB3L4 ABCD3 SPECC1L EEF1G SENP6 TMX3 SYNE2 RBM17 VIRMA CMSS1 CPNE1 MPP1 SNRPB DAZAP1 CLK1 ESS2 PHB2 HAND1 CTTN MGLL SBDS PAICS STEEP1 CASP8AP2 RPS2 ESF1 HSP90AA1 TMEM140 CRY2 ZNF440 PTBP1 H2AX SERBP1 EBNA1BP2 RPL15 MDC1 YIPF1 DYNC1H1 PYCR2 TTR SLC35B4 KRT7 RBM25 RTN4 SUMO1 U2SURP RFX7 UPK3A KASH5 CMTM5 ZDHHC16 ZNF490 PCID2 NASP NSDHL ZNF3 MAP7 CUL4A RAB11B NOP58 FATE1 MS4A1 SNRPD1 DDX3Y RHBDF1 RAP1GAP2 SAP18 BNIP2 ACTN4 DDX23 FARSA SEC13 CSGALNACT2 SNRNP40 TES TCHHL1 LAT INA MYH1 TARDBP SLU7 SIAH1 PES1 FDFT1 GPR183 MYH14 TMEM74 AMOT DIRAS3 CHD4 MORF4L1 CYSTM1 DDX54 IMPDH2 SPEN FLNA TRIP13 TMEM41A CSRP1 KNL1 RRP1B KDM5C C1QBP NANP TNFSF15 NAPA CCT2 NOP2 KIAA0930 KIAA1671 SYMPK RHOG HNRNPC TPI1 SYT6 TNFSF12 HAT1 SPTBN1 PLP1 TSPAN33 CMTM3 THOC2 TOR1A ENDOD1 PARD3 AURKA SCARA3 MUTYH NUP205 NUP107 WTAP VPS26A ZNF512 HAL GAA STAT1 DDX18 FAM135B RBM7 TRAPPC11 NTAQ1 RGPD8 FXYD6 ELAVL3 ALDH18A1 PSMA6 SPECC1 CTSA DDX24 EPHX1 PPIL4 AKIRIN1 TOX4 KLK6 FLI1 CLTC H3C10 TFRC PGRMC1 SLC25A5 FUBP1 BRAP MKRN1 GGPS1 WDR75 POTEI TP53BP1 ZFP42 CTDNEP1 HNRNPAB ALG8 UGGT1 CHERP ACOT7 PPP1R12A ADSL PARP1 ENO1 ELN PHOX2A TOR1AIP2 SMAD1 ZC3H14 CETN3 PINX1 ZNF609 HSPD1 SYCE1 MCM3AP RBMX2 PLLP ZSCAN12 HSPA8 NOL8 TMEM65 ABCE1 HNRNPM KPRP LBR APOL2 KDELR1 RPN2 HNRNPH1 NDUFB4 C1QTNF1 ORMDL1 NHP2 FETUB TMEM14A CACNG1 TARS1 SNRNP27 FOXJ3 DPM1 RUVBL1 MARK3 KHSRP CASC3 ACACB PABPC3 RMDN2 ZNF569 ARL8B MGST3 LTBP3 ZFP3 KDM3B INTS14 IGF2BP3 CCNL1 RRP12 APOD SSU72 S100A9 TMEM218 UQCRC1 RAB5A NBAS POTEF GOLGB1 EIF2B4 SAP30BP MARCKS USE1 CCDC77 RAMP1 AOC3 ATP6V1B1 CHD5 H2AC20 AK9 SNUPN RAB2A FSCN1 KRT77 ATP5F1A BASP1 TTN XPO5 NIPBL SENP2 STING1 ALG2 NOMO3 TFPT TMPRSS4 ACTG1 USP14 MRGPRF SLC75A1 SRRM2 CYB561 EEF1A1 TXNL4A PLEKHA7 NAA16 CSNK2A2 BCL9 CXCL14 VWA2 GNAO1 YKT6 DCAF13 SEC22A SFSWAP HCFC1 DDX21 CAD ZNF213 NEK1 POF1B BLMH PCM1 ZNF329 ERGIC1 FHL1 CPA4 LMNB2 KCNK13 SUPT6H MAGOH MAP4 HMOX2 H2AC12 F2RL1 BOP1 SLC16A3 PIK3R2 KIDINS220 H3C1 ZNF280C ATP6V1B2 ZC3H13 RPL7A UBA52 DTX2 ERH TET1 DNAJC1 FA2H RBM4B EIF4G1 ITGB1 ZNF442 DBNL NLN EIF4B LAS1L KCNS1 TMEM201 ZNF622 NABP1 PCNP RMP64 VCP RPS10 CRK TMEM107 RTN3 THBS1 TMEM154 URB2 SYNGR1 DSC1 ZNF574 NKTR LRRC59 NSRP1 CENPF IRF2BP2 KIF5B VSTM1 JPT1 POLDIP3 TRMT1 STRAP XAB2

Column: JCB_202002129_TableS2.xlsx-E_Proteome_comparisons-3_or_more_w_o
Genes (119): SEC22B XPO1 HNRNPF VASP RANBP2 PTBP1 DDX5 RBM10 IK RALY HNRNPM SUPT5H U2AF2 SRRM2 NOC2L TRIM28 MKI67 DDX24 EIF3E TMEM43 NUP188 NUCLEOLIN MACROH2A1 LMNA NUP62 MYH9 NUP205 TMPO H2AX EEF1A1 LUC7L2 RANGAP1 NONO H2AZ1 NUP160 BRIP1 CCAR1 NUP214 LMNB2 SRSF3 NUP210 AAAS NUP50 HNRNPU SYNE2 SNRNP200 PGRMC2 TTN RAE1 NUP155 LMNB1 NUP85 JUP SMARCA5 RPL6 NUP107 GTPBP4 TOP2A SF3B1 LRRC59 MCM3AP SAP18 FBL MATR3 U2SURP TRA2B FUS YBX1 NRM MYBBP1A HNRNPL MCM6 NUP133 DDX3X DDX21 NUP93 HNRNPK HNRNPA2B1 TOR1AIP1 HNRNPC TMEM209 DHX15 HNRNPA1 NUMA1 LEMD3 EFTUD2 LEMD2 HNRNPA0 HP1BP3 SUN2 SUN1 UTP18 RIF1 EMD NOP56 POM121 EIF4A3 AHCTF1 NUP153 RBM25 SRSF1 VIM LBR HNRNPH1 NUP98 SEC61A1 TPR HNRNPAB DHX9 TMEM201 RCC1 NAT10 KPNB1 KHDRBS1 ACIN1 HNRNPA3 SRSF6 SFPQ PARP1

Column: JCB_202002129_TableS2.xlsx-E_Proteome_comparisons-6_or_more_w_o
Genes (17): EMD TMPO LMNB1 AHCTF1 LMNA NUP50 NUP153 LBR TOR1AIP1 LEMD3 NUP133 TPR NUP155 NUP98 RANGAP1 POM121 LMNB2

Column: JCB_202002129_TableS2.xlsx-E_Proteome_comparisons-3_or_more_w
Genes (165): UTP18 HNRNPUL1 VIM DDX17 H2AX SRRT NUP98 ILF2 ZC3HAV1 RBM14 NUP210 EEF2 NSUN2 LBR SRSF6 DDX42 HNRNPF SEC22B SRSF3 DDX3X MCM7 MCM3AP SMC4 RAB7A NOP58 TOP2A NUP133 FBL DDX5 XRCC6 HNRNPH1 RIF1 POM121 THRAP3 RANGAP1 PGRMC2 HNRNPC MKI67 HNRNPA3 NUP205 RPL6 U2SURP HNRNPL LUC7L2 NRM NAT10 NONO LRRC59 DHX15 VASP PDCD6IP SFPQ SUPT5H LEMD2 TTN MYH9 HNRNPA0 RBMX NOC2L SF3A1 TMPO NUMA1 HNRNPA2B1 HNRNPAB FLNB DDX39B ATP2A2 TRIM28 NUP153 SEC61A1 PHB2 DNAJA1 SRRM2 SNRNP200 TRA2B SUN2 JUP RCC1 XPO1 DDX24 NUP93 PRPF8 TPR ILF3 SAP18 FASN BRIP1 KPNB1 NUP188 EMD IARS1 DDX21 H2AZ1 NUP160 MYBBP1A NPM1 PTBP1 SAFB2 RALY IK EIF4A3 NUP214 GTPBP4 NUP62 LEMD3 PCBP1 EIF3E SRSF7 NUP155 SUN1 ATP5F1A EIF3C NUP107 CCAR1 SERBP1 CCT3 DHX9 LMNA HSPA9 HNRNPA1 AHCTF1 EFTUD2 RBM10 MATR3 ACTN4 NUCLEOLIN FLNA HP1BP3 EEF1A1 AAAS U2AF2 GAPDH TOR1AIP1 SRSF1 ACIN1 RAE1 HNRNPR TMEM43 GTF2I PARP1 HNRNPK KHDRBS1 TMEM201 SF3B1 FUS SYNE2 NOP56 RBMXL1 NUP85 TOP1 ZNF326 LMNB1 DYNC1H1 TRIP13 MCM6 RBM25 HNRNPU NUP50 SMARCA5 YBX1 LMNB2 MACROH2A1 TMEM209 HNRNPM RANBP2

Column: JCB_202002129_TableS2.xlsx-E_Proteome_comparisons-6_or_more_w
Genes (20): EMD NUP98 LMNB2 POM121 TPR NUP155 LEMD3 LMNA RANBP2 AHCTF1 NUP153 TRIM28 LMNB1 TOR1AIP1 HNRNPA2B1 RANGAP1 TMPO NUP50 NUP133 LBR

Column: JCB_202002129_TableS2.xlsx-F_Membrane_secretory-HPA_secreted
Genes (1491): TUFT1 LIPG CSHL1 PRSS3 PGF LAMB3 ADAMTS13 AMY2A MMRN1 KLK15 NCAN ART5 MANF CCL26 EYS ANGPTL4 NRTN FBN1 GZMK OTOS NGF CFI DHRS4L2 IGSF10 CELA3A MUC6 SEMA3G ADM5 RNASE3 SPINK9 MDK GLT1D1 IL11 IL26 FCN2 MMP20 SPINT3 CCL27 JCHAIN CBLN1 CPA6 HPR IGFL3 LCAT CTRB1 AGRP VWC2L RBP3 CLPSL1 AKR1B10 C9orf72 IL17F TGFB1 NRN1L COL27A1 FGF7 CCL24 DEFB123 BMP3 PTX4 ERAP2 CCL28 PRG4 DMKN PGLYRP1 ASIP IGFBP3 CTSD CCDC126 PRB3 MMP10 AMELX IFNA14 GALP BGN HTRA1 KLK2 UCN ECM1 COL9A2 FGF22 GPLD1 A2ML1 CST6 GPX7 ADAMTSL2 FGF17 CCDC70 CST3 PPIB VSTM2L SFRP1 LBP MMRN2 MATN3 LIPC VWDE ITIH4 WNT7A METTL9 VEGFA SERPINA1 EPO MATN1 FGF19 APOC1 VEGFC CP PLA2G2C GDF7 IBSP TNFSF15 CGB3 C6orf58 LCN1 ALB CLU DEFB134 PRSS51 ANGPTL8 C1QL4 PI15 ADAMTS19 PRG3 CELA2B F11 CSN1S1 IGLON5 SFN TIMP1 FOLR3 CILP TULP2 LAMA1 TULP3 CA10 TIMP4 KLK11 LHB SCGB1D1 DEFB106A CCBE1 SMR3B WNT1 EFNA1 COL11A2 RNLS NPC2 OSTN EDN2 FGF21 C6orf120 VASH2 MIA CYB5D2 OLFML1 CGREF1 PKDCC WFDC3 DEFB1 PSAPL1 CCN1 SEMA3B DKK4 LRRC17 LDLRAD2 PCSK6 IL7 ABI3BP GIP NXPH1 C3 RNASE7 SERPINE2 ENDOU CRTAC1 PLA2G12A EGFL8 IGFL4 PTEN CFH SLPI ADAMTS12 MGAT4A VMO1 SPINK7 IL5 C9 PGA4 SMPDL3A EPPIN-WFDC6 LAMC1 CHRDL2 CSH1 ADCK1 SFTPA1 AMY1C PSG7 MXRA7 CCL21 C1QL3 RETNLB IGLL5 ODAPH KLKB1 GLDN PRELP DEFB103B PCYOX1L REG1A SSC5D COL11A1 A1BG AIMP1 LAMB4 MUCL1 CCL20 BTD ORM2 ANGPT4 WFDC9 PCSK1N FGF2 IMPG1 OLFM4 UCN3 COPA VTN SERPINA6 BTBD17 SAA4 ENHO DSPP PLAT HMCN1 DEFB118 LYZL4 DHH NDNF PCSK1 VIT HAPLN1 PRSS2 CST1 DEFA6 GDF15 GH2 VWA2 ACP7 METRN CPN2 SPOCK3 CD5L EFEMP1 DEFB136 ADAMTS7 C1S PLG DEFA4 PM20D1 MFAP4 WNT8B FREM1 CNDP1 GREM2 SCGB2A1 CCN2 GLTPD2 DAND5 CRTAP SCUBE1 DEFB131A ORM1 IL22 SPP1 APELA CLCA1 C1QTNF9B PNLIPRP1 CCL16 VCAN PTGDS PSPN HHIPL2 DHRS7C INHBA SERPINF2 RSPO4 PGLYRP3 CLPS LCN6 DKK3 IFNA17 PNLIP FGF23 SPINK8 ENTPD5 COL6A2 TTC9B PROK1 GDF3 C1QTNF12 LAIR2 AFM AMBP ADAMTS5 ECRG4 IL36B RPTN CCL17 FGB LIPM VWCE ADAMTSL3 C6 TAC4 PRSS12 LYPD8 NMU CPA2 CCL23 EDN1 MUC5AC CST8 WNT8A ANGPTL5 UCMA LGALS9 CCN6 LAMA3 SFTPC NPPC LEFTY1 ADAMTS8 SPAG11A CFHR1 FBLN5 UTS2B BPI C1orf56 CNBD1 NPVF THBS2 WNT5B SEMG1 LAMB2 CLPSL2 PRR4 VGF LGI2 RNASE13 EMILIN3 SLIT3 CST9L MMP8 TG RNASE4 IGFBP7 F12 PNLIPRP3 LACRT S100A8 DEFB103A CSF3 CRH TFF1 CHSY1 C4BPA HTN1 C1QTNF3 BMP2 VEGFB DEFB119 DEFB105B IGFL1 EPCIP COL7A1 ADM2 NTN1 PROZ BMP6 EPPIN WNT10B LIPK MATN2 ADIPOQ MAMDC2 IGFBP2 PSG4 MZB1 APOM DEFB126 HYAL1 OXT CLEC11A UCN2 NENF IFNL3 ACR DEFB106B PLAC1 IL38 COL6A6 STC1 GRP GLIPR1L1 SOST OIT3 S100A7 COL21A1 CELA2A KRTDAP ARB2A TOR2A PRR27 LOXL4 CBLN4 BMP1 CST4 PSG2 MMP2 OTOL1 CCL3L1 SEMA3E OMD BRINP2 SEMG2 THNSL2 LCN15 INHBC SPRING1 CTSB PLGLB1 TNFSF12 SPINK4 CLEC3B C1QTNF9 MFAP5 AGT PRSS54 COL24A1 FGF20 SCT APOC2 IL25 PATE1 SPAG11B CXCL8 CREG2 HAPLN4 BMP15 GNRH2 PRSS33 VASH1 DEFB107A SPP2 PROC SPINK13 CLEC18C SCUBE3 CPN1 LCN9 SFTPB OOSP2 PRSS36 BMP7 COMP LTA SOSTDC1 DEFB130B LIPN AOAH LYZL6 BMP8A NUCB2 TF RLN1 AMBN PRB1 GDF9 NAPSA FAM24A LYG1 BCAN CDSN C1QTNF8 PI3 FNDC1 TSKU PODNL1 COL5A1 ALKAL2 CTRB2 WNT7B SCGB3A1 ADAMTS9 C10orf95 ITIH2 LPL IL36RN ELN OTOA CCL3 CCL18 APOA5 FGL1 FSTL5 MSTN CST11 PLA2G10 DKKL1 SCGB2B2 PON1 IFNW1 ANXA2 EDDM3A TGFB2 PRADC1 GZMB CAMP SEMA3A TNN C1R SMPD1 CXCL17 CCL2 CLUL1 AMELY CD14 GUCA2A MUC7 VEGFD CRP MUC20 OVCH2 NPW B3GAT1 CSTL1 QRFP CHRD KLK7 C1QL2 GZMM COL26A1 LUZP2 TNR C2orf66 CORT INSL4 DEFB110 SMPDL3B SPINK5 SPOCK1 ALKAL1 WNT11 COL4A5 S100A13 CPXM1 PSORS1C2 LIPF SCG2 COL16A1 SERPINA11 F9 LEFTY2 PCSK2 TWSG1 INS NPPA TAFA1 LPA ANGPTL3 WFDC12 EDDM3B FSHB LAMA4 TGFB3 SAA1 COL9A1 SPINK1 ITGBL1 ARSK HYAL3 NPNT DEFB113 FGFBP3 APOA4 CRISPLD2 DEFB125 C5 PLA2G2A CPB2 CPB1 VWA7 ASPN HGF CPZ FGF8 LIPH KLK8 OBP2B XYLT1 FCN3 EDIL3 IFNA1 CXCL3 ADAMTSL1 LRG1 C14orf93 PAPPA IL17B PCOLCE IFNK CLEC18B DMP1 ANGPTL7 CPA3 ADAMTS18 PGLYRP4 CCL1 LOXL1 CGB2 CYTL1 GDF1 VWA3A DCN DEFB4B SIRPD VWA1 CFHR5 CGB1 COL1A1 COLQ CCL4L2 IFNA13 IL20 PRH2 FN1 PLAC9 AVP SRPX2 MUC5B GPX3 GZMA BMP5 MMP9 GREM1 C8B PON3 PYY FBLN1 NODAL FREY1 SST FGF10 ITLN2 PIP ADAMTS15 IL36G PSG1 ADAMTS10 NTF3 ENPP3 CST2 LTF NPTX2 FMOD DEFB130A TNFRSF6B GKN2 TTR GSN IL17A PDGFA CPA4 EBI3 AGGF1 HTN3 LALBA MBL2 PPY COL20A1 IL1A SFRP5 COL10A1 FGFBP2 BPIFB4 CCDC3 FGG COL5A2 IFNB1 GDF5 DEFB121 GAST CDNF PSG6 RNASET2 DNASE1L3 LEP PTX3 ADAMTS6 FAM20A LTBP1 ANKDD1A KNG1 WFIKKN2 TSLP AOC3 FDCSP MMP19 GPX6 RELN UTS2 LEAP2 MASP2 FGF9 EGFL6 TIMP2 NAXE CALCA OLFML2A CXCL6 BMP8B CLEC3A SLIT1 FGF18 DNASE1 HTRA3 OLFM2 PRTN3 THBS3 CFD PDGFB PSG3 CCL4 ZG16B KCP EMID1 SERPINF1 LYG2 F13A1 IFNA6 CXCL5 CXCL13 CCK NPPB CLEC18A IL15 LOXL3 THEM6 LECT2 CBLN2 IL31 PRSS16 DEFB107B NBL1 XCL2 SHBG ESM1 HP MASP1 CARTPT PGC PATE4 DRAXIN C1QTNF2 AZU1 GNLY COL9A3 WFDC2 MSMB PCSK9 MST1 CCL13 MAN2B2 MSMP LCN8 SERPINA3 LRCOL1 BSPH1 LGALS3 TAC3 BGLAP SCGB1D2 HMSD VWA5B1 CILP2 DPT FAM180A COL19A1 IL23A F13B SOD3 DHRSX MFGE8 COL18A1 NID2 OVCH1 CHAD PRSS1 CMA1 CLCF1 SCRG1 SMOC1 SCUBE2 LGI4 NOG CFC1B LOXL2 DEFB132 GPX5 PLOD3 VIP IL3 BRINP3 CSF2 NXPH2 PXDN NELL1 RLN3 KLK14 AMTN CST7 LTBP3 ADAMTS20 INSL3 CSN3 WNT9A IL10 FBLN7 CALCB HMCN2 C1QL1 CXCL10 CCL14 MMP13 DHRS13 GFOD2 LAMB1 WFDC6 OLFML2B PIBF1 FSTL3 MMP11 BMPER CA6 GFOD1 SPINK14 WNT16 DEFA5 HCRT NTS CES4A GZMH TPSAB1 PRLH OAF COCH APOC4 IHH ST6GAL1 TGFBI C1QA PF4V1 C1QTNF1 BLTP2 SMR3A CPA5 KAZALD1 IZUMO4 EDN3 OGN PTN COL15A1 IGFBP5 CSN2 FGF5 CEMIP MMP17 ITIH3 PRSS23 PGA3 S100A9 ANG ITIH5 IGF1 APLN VWF SERPINE1 KLK1 SCGB1D4 LIF PON2 C8A ADAMTSL5 HPX BPIFA3 SPINK6 CETP CNTN2 CGB5 HRG PENK PAPLN KLK12 SERPIND1 NPB MISO1 IFNA2 C2 IAPP BPIFA2 CPAMD8 CCL8 PLA1A CEACAM16 CCN5 MMP7 TSHB CPA1 FAM3C PRSS22 IL22RA2 IFNL1 WFDC10B PRSS38 COL28A1 C4B SPMIP8 CUTA ARSI ENAM S100A12 SERPINE3 TNFRSF11B FBLN2 THBS4 PSG5 MEGF6 GUCA2B IFNL2 SPOCK2 IL9 C5orf46 SFTA2 COL6A3 F5 GRN SPON2 RNASE9 LYPD6 C16orf89 ADAMTS3 CTF1 DEFB108B APOB DEFB127 MGP SFTPD DEFB131B COL12A1 PLTP PPIA AMY1A FRZB C6orf15 LCN12 COL6A1 ANGPT2 FBN2 TLL2 HHLA1 INS-IGF2 SFRP4 PRSS57 IL27 COL8A2 TBL2 IFNA8 RNASE12 SSC4D ISM1 MYOC OPRPN MTCL2 NTN5 CFB IL17C CSH2 FSTL1 WFDC11 RNASE11 ELSPBP1 TNXB NXPH4 GC ERFE RNASE6 REG1B GNRH1 RARRES2 KERA LCN10 RETN SCGB1A1 REG3G NXPE3 TAFA5 MEI1 SERPINC1 WNT6 CTRC TNFAIP6 SPARCL1 FST CPXM2 FETUB F7 TFPI2 FGF4 IL18 PLA2G7 PDYN C4A CHI3L2 NHLRC3 ACAN PCOLCE2 OLFML3 NMB CFHR2 TAFA4 PRSS37 PRSS53 NPTX1 REG4 GKN1 APOA2 SCGB2A2 AHSG SBSN GH1 SFRP2 GCG SCG5 MMP21 PATE2 SEMA3C RBP4 CLEC19A PRB2 LY96 GLB1L2 COL4A2 ISLR CT55 COL6A5 RNASE2 IL34 INHBE CRIPTO BPIFC STATH SAA2 ANGPT1 ZPBP LGALS3BP PLAU METTL24 LAMC3 CCL11 DEFB129 IL12B APOF C1QB AMY2B GPHA2 DKK1 RNASE8 SPARC GDF6 AADACL2 TINAGL1 IL37 PNOC C2orf69 EFEMP2 ITLN1 COLEC10 KISS1 SPX DEFB135 EGFL7 PROK2 CCL25 CELA3B RGMA TPSB2 DEFB104A BPIFB1 ANGPTL2 SBSPON C4BPB WNT5A DCD CER1 CRISP2 ARTN TAC1 FAM131A ELANE GATD1 GDF2 ZG16 SPACA7 GDF11 P4HB NXPE4 CTHRC1 OC90 CPQ TNFSF13 MFAP2 AFP ANOS1 QPCT CFHR3 WFDC8 PDGFRL DEFB112 ADA2 IFNA4 TCN1 PAMR1 LAD1 IFNA16 PTH SPINK2 FGF3 IL6 IL32 IL2 CTSW TSPEAR SPATA20 FREM3 IFNA10 DEFB115 PLA2G3 NPS CRISP3 C1QTNF7 OPTC MIF ADAMDEC1 PRSS35 ADCYAP1 IGIP IL1RN OLFM1 BCHE WFDC10A DEFB124 DEFB116 CGB8 COL2A1 MYDGF NTF4 WFIKKN1 APOC3 MMP25 SPACA5 SHE HAMP SERPING1 BMP4 C1QTNF5 C8G IFNE RSPO3 DEFB105A PATE3 CA11 PLGLB2 PTHLH AOC1 IL1B DEFB128 IGFBP1 FSTL4 IL33 DNASE1L2 LGI3 APOE GAS6 FGF1 WNT3A SERPINI1 C1QTNF4 SERPINA5 PLA2G12B COL4A1 CST9 REN SCPEP1 HPSE2 GDF10 C22orf15 ASTL OTOG ERAP1 AEBP1 ISG15 TFF3 STC2 TCN2 IL40 THPO SCGB1C2 CGB7 IL4 SNED1 LAMA5 CCL19 SCGB3A2 CHRDL1 RSPO1 ARSJ EPYC A2M MMP1 OTOR SEMA3F F10 SCG3 ANGPTL1 PLA2G5 FTCDNL1 XCL1 C1QTNF6 COL8A1 TINAG CFHR4 PF4 WIF1 ADAMTS14 WDR25 REG3A PSG11 SLURP1 F2 LAMC2 TAFA3 ADAMTSL4 FAM177A1 CXCL9 SERPINA4 COL22A1 IFNA21 THBS1 S1PR3 PSG8 WFDC13 SERPINA12 WNT2 CCL15 COL3A1 GAL SVBP CRISPLD1 KLK10 NTN3 DIPK2A TRH POMC PRL CRELD2 IGFBP4 IL21 C1orf54 CHI3L1 PTH2 RSPRY1 CXCL1 INHA PLA2G2D VSTM2A ADM FGA IFNA7 SMIM43 TLL1 PRSS58 NPY LTBP2 VWC2 PDGFD LCN2 IGFL2 GASK1A PLA2G1B CHIT1 FGL2 F8 METRNL C7 HAPLN2 LTBP4 R3HDML IL36A COL14A1 WNT9B DEFB104B UQCC6 PODN SPINT4 TFF2 CEL MMP12 IL17D LY86 DMBT1 MATN4 PGA5 COL4A6 PINLYP PEBP4 ABHD15 GPR15LG ECM2 MMP3 RLN2 APOD PRB4 INSL6 SMIM31 MEPE NAMPT SEMA3D MMP26 GDNF FAM20C CXCL12 BPIFA1 CFC1 TIMP3 PRAP1 WFDC5 CHADL SERPINA7 FNDC7 NID1 IGLL1 CBLN3 RNPEP SFTPA2 HHIPL1 CRHBP LPO HTRA4 PMCH PZP CCDC80 C1RL FUCA2 XYLT2 FGFBP1 ISM2 WFDC1 TNC FGF16 SPACA5B HPSE CST5 NICOL1 NUCB1 HGFAC MXRA5 IL13 CCL22 TNF OSM APOA1 CCN4 FGF6 APCS SRPX TENT5B NDP AZGP1 CFP FAP HSPG2 KLK3 LAMA2 POSTN GHRL LOX NT5DC3 LUM KLK6 ANXA1 NTN4 COL5A3 EMILIN2 ITIH6 IGFBP6 PLA2G2E LGI1 SPON1 IFNG WNT3 SERPINI2 LGALS1 AMH EGFLAM OBP2A IL18BP CELA1 CXCL2 SERPINA9 KLK9 PPBP APOH COL4A3 COL1A2 ITIH1 CRLF1 ADAMTS16 NXPH3 ANGPTL6 IFNA5 GLB1L SLURP2 CXCL14 OLFM3 BMP10 RS1 LIPI CXCL11 KLK13 IL24 COL4A4 LY6G5B C15orf61 IL4I1 SCGB1C1 IL16 MMP28 PDGFC TFPI DIPK2B ADAMTS2 CREG1 KLK4 C18orf54 NPFF FBN3 CCDC134 KLK5 PAEP PRSS27 GPHB5 EMILIN1 CTRL DKK2 RSPO2 INSL5 CCER2 C1QC DEFB114 NMS GHRH CCDC112 COLEC11 C17orf67 LYZ ZPBP2 CES5A RNASE10 ADAMTS17 HABP2 MLN DEFB4A AMY1B INHBB RNASE1 IGFBPL1 CGA NOTUM CRISP1
